Gene lists read by software from the paper's tables and supplementary files (Rummagene). Names were converted to human gene symbols, whatever the organism studied; row order is not kept.

Genes (104): ACACA AKT1 AKT2 AKT3 ANLN ANXA1 AR ARID1A ASNS ATM BAK1 BAX BCL2 BCL2L1 BCL2L11 BECN1 BID BRAF CASP7 CAV1 CCNB1 CCND1 CCNE1 CDH1 CDH2 CDH3 CDK1 CDKN1B CHEK1 CHEK2 CLDN7 COL6A1 CTNNA1 CTNNB1 DVL3 EEF2 EEF2K EGFR EIF4E EIF4EBP1 ERBB2 ERBB3 ERRFI1 ESR1 FN1 FOXO3 GAB2 GATA3 GSK3A GSK3B HSPA1A IGFBP2 INPP4B IRS1 ITGA2 KDR KIT KRAS LCK MAP2K1 MAPK1 MAPK14 MAPK9 MRE11 MTOR MYC NF2 NOTCH1 PARK7 PCNA PDCD4 PEA15 PECAM1 PGR PIK3CA PRDX1 PRKAA1 PRKCA PTEN PXN RAD50 RAF1 RBM3 RPS6 RPS6KB1 SCD SERPINE1 SMAD1 SMAD3 SMAD4 SRC STAT5A STK11 STMN1 SYK TGM2 TP53 TP53BP1 TSC2 XBP1 XRCC1 XRCC5 YBX1 YWHAE
Column: 41419_2022_4843_MOESM5_ESM.xlsx-UP_rnaseq-Gene; 41419_2022_4843_MOESM5_ESM.xlsx-UP_microarray-Gene; 41419_2022_4843_MOESM5_ESM.xlsx-DW_rnaseq-Gene; 41419_2022_4843_MOESM5_ESM.xlsx-DW_microarray-Gene
Caption: the differential changes obtained from the expression of other proteins (Supplementary Tables 1 and **2**)  Supplementary Table 2

Paper: PMC9065117
